Paper: PMC9096776
Source: Rummagene, which extracts columns of genes from supplementary tables. Genes are given as human symbols even where the study used another organism, and not in the table's order.

Column: 12879_2022_7404_MOESM6_ESM.docx-3-S_N
Caption: Additional file 6: Survey Questionnaire
Genes (6): C4A, C7, C2, C5, C6, C3

Column: 12879_2022_7404_MOESM6_ESM.docx-6-S_N
Caption: Additional file 6: Survey Questionnaire
Genes (12): F5, F8, F7, F12, MAMLD1, F9, F11, F2, HM13, F10, ATP5PF, F3
